Source: Rummagene, which extracts columns of genes from supplementary tables. Genes are given as human symbols even where the study used another organism, and not in the table's order.

Genes (45): ABO, ADAM30, ADCY3, AP4B1, BAIAP2L1, BHLHA15, CD160, CDCA7L, CEND1, COL1A2, DFFA, DMPK, DPM3, EFEMP2, EFR3B, GPR88, HSPBP1, IRF1, KCNN4, KIAA0513, MAFF, MEGF11, MTNR1A, NCAN, NUDT17, PCNX3, PDLIM4, PIP4K2A, PSCA, PTHLH, RCCD1, RPS3A, SACK1F, SETD9, SGCE, SGSM3, SIVA1, SLC38A3, STRADB, SURF4, TBCA, TBX1, TLR10, ZMIZ1, ZNF37A
Column: 41698_2023_452_MOESM2_ESM.xlsx-Supplementary_Table_3-mQTL_Variant_Gene; 41698_2023_452_MOESM2_ESM.xlsx-Supplementary_Table_3-Nearest_Gene_to_CpG
Caption: cancer cases, we only included samples from cases (n = 442, for n = 42**3**)  Supplementary Table 3

Paper: PMC10533818
